Paper: PMC12241975
Source: Rummagene, which extracts columns of genes from supplementary tables. Genes are given as human symbols even where the study used another organism, and not in the table's order.

Column: mmc6.docx-0-GENE
Genes (28): ATP7B, TUBB4B, TMEM109, SH3PXD2B, TMTC2, CFAP251, SLC6A12, PER3, CHKA, HSP90B1, GOLT1A, BMAL1, MARVELD1, SQLE, RNF152, HYOU1, NPAS2, HYI, SHE, DHCR7, VSIG10, UBTD1, ACBD4, QPCT, SLC25A15, HSPA5, ATP5PF, FABP3
